Paper: PMC5876250
Gene lists read by software from the paper's tables and supplementary files (Rummagene). Names were converted to human gene symbols, whatever the organism studied; row order is not kept.

Column: fgene-09-00080.nxml--Gene
Caption: in humans coincides approximately with the center of chromosome 11 in mice and the **2**  Summary of genes involved in microdeletions and microduplications of human chromosome 17p13.3BHLHA9*YWHAECRKMYO1CINPP5KPITPNASLC43A2SCARF1RILPPRPF8TLCD2WDR81SERPINF2SERPINF1SMYD4RPA1RTN4RL1DPH1/OVCA1OVCA2HIC1SMG6SRRTSR1SGSM2MNTMETTL16PAFAH1B1
Genes (25): CRK, HIC1, INPP5K, METTL16, MNT, MYO1C, OVCA2, PAFAH1B1, PITPNA, PRPF8, RILP, RPA1, RTN4RL1, SCARF1, SERPINF1, SERPINF2, SGSM2, SLC43A2, SMG6, SMYD4, SRR, TLCD2, TSR1, WDR81, YWHAE
